Paper: PMC11455910 (part 2 of 4)
Gene lists read by software from the paper's tables and supplementary files (Rummagene). Names were converted to human gene symbols, whatever the organism studied; row order is not kept.

Column: 18_2024_5418_MOESM1_ESM.xlsx-Table_S4-Table_S4_GO_analysis_of_genes_bearing_differential_m6A_peaks_in_tumor_vs_nontumor_tissues
Genes (2276): A4GALT AAAS AADAT ABCA10 ABCA6 ABCA9 ABCB4 ABCC10 ABCC3 ABCC4 ABCG1 ABHD10 ABHD16B ABI2 ABLIM3 ABR ABTB3 ACADL ACADSB ACAN ACAT1 ACBD4 ACBD6 ACOT1 ACOT11 ACOX3 ACP3 ACP5 ACSL5 ACSM1 ACSS1 ACSS3 ACTG2 ACTN2 ADAD2 ADAMTS17 ADAP1 ADAR ADARB1 ADARB2 ADCK2 ADCY3 ADCY5 ADCY7 ADGRA3 ADGRB3 ADGRD1 ADGRE2 ADGRF5 ADGRG3 ADGRL1 ADH1B ADM ADM2 ADPGK ADPRH ADRA2A ADRA2C ADRB1 ADRB2 AEBP1 AFAP1L1 AFAP1L2 AFDN AFF3 AFG2A AGMO AGPAT1 AGPAT4 AGTPBP1 AGTR1 AHCTF1 AHCY AHCYL1 AHDC1 AHI1 AHSA1 AIRIM AJM1 AK3 AKAP12 AKAP5 AKAP9 AKNA AKNAD1 ALCAM ALDH16A1 ALDH1A3 ALDH3B2 ALKBH5 ALOX12B ALOX15 ALOX15B ALPK3 AMOT AMZ1 AMZ2 ANGPT1 ANGPTL1 ANGPTL7 ANK2 ANK3 ANKH ANKMY1 ANKRD11 ANKRD13D ANKRD18B ANKRD24 ANKRD29 ANKRD30B ANKRD34B ANKRD36 ANKS1B ANO1 ANO7 ANO9 ANOS1 ANTXR2 ANXA3 AOAH AOC1 AOX1 AP1M1 AP5B1 AP5Z1 APBB1IP APC APELA APLNR APOBEC3G APOF APOL1 APP AQP11 AQP4 AQP7 ARC ARFRP1 ARG2 ARHGAP10 ARHGAP12 ARHGAP22 ARHGAP27 ARHGAP32 ARHGAP33 ARHGAP44 ARHGAP6 ARHGAP8 ARHGEF1 ARHGEF10 ARHGEF10L ARHGEF19 ARHGEF37 ARID5B ARL6IP4 ARMC5 ARMC6 ARMC7 ARPC5L ARPIN ARPP21 ARRB1 ARSG ASAH2B ASB18 ASCL2 ASGR1 ASH2L ASS1 ASXL2 ATG14 ATOH1 ATOH8 ATP10A ATP1B1 ATP23 ATP2A1 ATP2A2 ATP2B1 ATP6V0A4 ATP6V0D1 ATP7B ATP8B2 ATP8B4 ATXN7 AUTS2 AVPI1 AZGP1 AZU1 B3GALNT2 B3GAT1 B3GNT3 B3GNT6 B3GNT7 B3GNT9 B4GALNT3 B4GALNT4 B4GAT1 BACE1 BAG1 BAG6 BAZ1A BCAR3 BCAT2 BCHE BCL3 BCL7A BCL9L BCR BEST1 BEX3 BHLHA15 BICD1 BICDL2 BICRA BLOC1S3 BLTP3B BLVRB BMP7 BMPR1B BNIP3 BOP1 BPIFB6 BPTF BRD10 BRD2 BRME1 BTBD2 BTF3 BTG2 BTNL2 BTNL9 BUD23 C11orf21 C11orf24 C11orf68 C14orf132 C17orf100 C17orf58 C18orf21 C19orf25 C1QTNF4 C1QTNF9B C1RL C1orf115 C1orf167 C1orf21 C1orf210 C1orf56 C22orf31 C2CD3 C2CD4B C2CD4C C2orf92 C3AR1 C4orf33 C5AR1 C6 C6orf141 C6orf52 C6orf62 C8B C8orf34 CA12 CA13 CA3 CACFD1 CACNA1D CACNA2D2 CACNG4 CACTIN CACUL1 CACYBP CALHM1 CALML4 CAMK2A CAMK2B CAMK2N1 CANT1 CAPS CASP7 CATSPERG CATSPERT CAVIN1 CBLN2 CBLN3 CBX6 CBX8 CCAR1 CCDC102A CCDC110 CCDC120 CCDC136 CCDC138 CCDC149 CCDC160 CCDC169-SOHLH2 CCDC180 CCDC181 CCDC188 CCDC6 CCDC7 CCDC71L CCDC80 CCDC88B CCDC88C CCDC90B CCM2 CCN1 CCNB1 CCND1 CCNF CCNH CCNL1 CCNT1 CCR2 CCR5 CCSER1 CD14 CD177 CD19 CD200 CD207 CD247 CD300LG CD36 CD40 CD47 CD7 CD74 CD84 CD99 CDC25C CDC42EP1 CDC42EP3 CDC42EP4 CDC42SE1 CDC73 CDH11 CDH3 CDHR1 CDHR2 CDHR3 CDK13 CDK19 CDK2AP2 CDK6 CDKL5 CDKN2A CDKN2B CDKN2C CDNF CDS2 CDYL2 CEACAM20 CEACAM6 CEBPB CEBPD CELF4 CELF6 CELSR1 CEMIP CENPA CENPF CENPK CENPT CEP170B CEP44 CEP63 CEP78 CEP89 CER1 CFAP276 CFAP298 CFAP410 CFAP52 CFAP57 CFTR CGB7 CH25H CHAC1 CHD4 CHD5 CHPF CHRNA5 CHRNB1 CHST11 CHST12 CHST15 CHST9 CHSY1 CIC CIITA CILP CILP2 CIMAP1B CIRBP CIROZ CITED4 CKAP2 CKB CLASRP CLCC1 CLDN12 CLDN23 CLDN3 CLDN4 CLDN8 CLEC10A CLEC2L CLEC4G CLIC5 CLIC6 CLN3 CLTA CLU CLVS2 CNGA1 CNIH3 CNNM2 CNNM3 CNP CNTNAP2 COA7 COG3 COL11A1 COL1A2 COL22A1 COL28A1 COL3A1 COL6A3 COL8A2 COL9A2 COLGALT2 COMMD5 COMT COQ6 COQ8A CORO1A CORO2A CORO2B CPAMD8 CPLX1 CPLX3 CPM CPNE7 CR1 CRACDL CRAMP1 CRB2 CRELD1 CRYL1 CSAD CSF1 CSF2RB CSK CSPP1 CSTF2T CTNND2 CTSD CTSZ CTTNBP2NL CTU2 CUL1 CUTC CUX2 CXCR4 CXXC5 CYB561A3 CYB561D2 CYB5R2 CYBA CYBC1 CYCS CYP27A1 CYP39A1 CYP46A1 CYP4F11 CYP4F8 CYP4Z1 CYTH2 CYTH4 DACH1 DAPK1 DCAF7 DCN DDX20 DDX31 DDX55 DDX59 DEDD2 DEFB1 DEFB131B DENND10 DEPP1 DEXI DGKQ DHCR7 DHX9 DIO2 DIS3 DIS3L2 DLC1 DLK2 DLX1 DLX5 DMRT2 DMRTB1 DNAH14 DNAH5 DNAH8 DNAI1 DNAJA4 DNAJB1 DNAJC22 DNMBP DNPH1 DOC2A DOCK1 DOK2 DOP1B DORIP1 DOT1L DPP6 DPP7 DPY19L2 DRC11 DSE DST DSTYK DTL DTX1 DUS1L DUSP1 DUSP12 DUSP18 DUSP4 DUSP5 DVL1 DYNLL2 DYRK1A EBAG9 EBF1 EBF3 EBF4 EBNA1BP2 ECE1 EDEM3 EDNRB EEIG1 EFCAB14 EFCC1 EFHC1 EFNA5 EGFL7 EGR1 EHMT2 EID1 EIF2AK2 EIF4B EIF4E3 ELF1 ELF4 ELMO1 ELOVL4 ELOVL6 ELP4 EMCN EME1 EMP3 ENKD1 ENO3 ENPEP ENTPD2 ENTREP1 EPAS1 EPB41L3 EPC2 EPDR1 EPHB1 EPHB3 EPM2A EPPK1 ERCC4 ERG ERGIC1 ERICH1 ERN1 ERO1B ESCO1 ESM1 ESPN ESRP1 ESRRG ETHE1 EVA1B EVA1C EVL EXD3 EXOC8 EXTL3 F2R F2RL2 F3 FAAH2 FAAP20 FABP5 FADS2 FAM107B FAM111B FAM120AOS FAM120B FAM124B FAM135B FAM149A FAM153A FAM162B FAM181B FAM20C FAM222B FAM228B FAM229B FAM3B FAM3D FAM43A FAM47E FAM53A FAM53C FAM86B1 FAM89B FANCA FANCF FARS2 FASTKD2 FAT2 FAT4 FBN1 FBP1 FBXL13 FBXL14 FBXL19 FBXL3 FBXL7 FBXL8 FBXO10 FBXO2 FBXO21 FBXO25 FBXO27 FBXO43 FBXW11 FCAMR FCN1 FER FER1L6 FERRY3 FEZF1 FFAR2 FGD3 FGD5 FGF10 FGF13 FGF9 FHIP2A FHIT FHL2 FHOD3 FIGNL1 FITM2 FIZ1 FKBP1A FKBP2 FKBP9 FKRP FLNB FLNC FLRT3 FLT4 FMN2 FMNL2 FMO2 FMOD FNDC10 FNTB FOLH1 FOS FOSB FOXA2 FOXA3 FOXC1 FOXE1 FOXF1 FOXN4 FOXO3 FOXP2 FOXP4 FOXQ1 FOXRED2 FRAT1 FRMD4A FSAF1 FSTL1 FSTL3 FURIN FUT2 FUT6 FUZ FXR2 FZD10 FZD2 GABRA2 GABRG2 GADD45B GADD45G GAL3ST1 GAL3ST2 GALNT10 GALNT14 GALNT15 GALNT4 GALNT6 GALNT7 GALNT9 GALR1 GANAB GAP43 GARIN1A GARNL3 GAS1 GCLC GCNT2 GCNT3 GCOM1 GDF7 GEM GEN1 GFOD1 GFRA2 GGT1 GGT6 GIPR GJB1 GJB4 GJC3 GJD3 GLB1 GLB1L3 GLIS3 GLMP GLRX5 GLUL GLYATL1 GMCL1 GMEB2 GMNC GMNN GMPR GNA11 GNA13 GNA14 GNAS GNAT1 GNB1 GNB1L GNG10 GNG11 GNPAT GOLGB1 GOT1L1 GP1BB GP2 GPATCH3 GPC1 GPC5 GPHN GPM6A GPR12 GPR132 GPR15 GPR174 GPR176 GPR84 GPR88 GPRC5A GPRC5C GPRC5D GPRIN2 GPSM1 GPX8 GRB10 GRB14 GREB1 GRHL2 GRIA2 GRIA4 GRIN1 GRK1 GRM7 GRTP1 GSDMD GSTO2 GTF2H5 GTF3C4 GTPBP1 GTPBP6 GUCD1 GUCY2D GYPC GYS1 H1-2 H2BC21 H2BC5 H2BC8 H2BC9 H3-3B H3C4 H3C8 H4C5 H6PD HAGHL HAND2 HAPSTR1 HCAR1 HCFC1 HCFC1R1 HDAC11 HDAC9 HDLBP HELT HELZ2 HERPUD1 HERPUD2 HES1 HES2 HES3 HEXD HEY2 HFE HHIP HHLA1 HIBCH HIGD1C HIP1 HIVEP1 HIVEP3 HJURP HK2 HLA-A HLA-B HLA-F HMGB1 HMGB2 HMGXB3 HMX1 HNF1A HNRNPL HOOK2 HOXA9 HOXC6 HOXC9 HOXD10 HOXD11 HOXD4 HOXD9 HPGD HPSE2 HRC HRCT1 HS3ST3A1 HS3ST3B1 HS3ST6 HS6ST1 HS6ST3 HSD17B7 HSD17B8 HSD3B1 HSH2D HSPA1A HSPA1B HSPA6 HSPB3 HTR2A HTR6 IBA57 ICA1 ID4 IDI1 IER5 IER5L IFITM10 IFNE IFNGR2 IFT22 IFT70A IFT74 IGFALS IGFBP4 IGFN1 IGHMBP2 IGLL5 IGSF10 IGSF23 IKZF1 IL10RA IL17REL IL22RA1 IL31RA IL33 IL7R IL9R IMPA1 INAFM2 INAVA ING5 INHA INHBA INHBB INSL3 INSR INSYN1 INTS1 IPCEF1 IPO13 IQANK1 IQGAP3 IQSEC1 IRS1 IRX4 ISOC1 ITGAE ITIH3 ITM2B ITPR2 ITPRIPL1 ITPRIPL2 JAK2 JAKMIP3 JCAD JMY JOSD1 JPH3 JPH4 JRKL JUN JUNB JUND KANK3 KANSL1L KAZALD1 KBTBD13 KCNA2 KCNC3 KCNE1 KCNG1 KCNH2 KCNIP2 KCNJ3 KCNK1 KCNK17 KCNK6 KCNK9 KCNMA1 KCNN4 KCNQ2 KCNT1 KCNU1 KCTD1 KCTD15 KCTD21 KCTD3 KDM4B KDM4D KEL KHDC1 KHK KHNYN KIAA0408 KIAA0513 KIAA1671 KIAA2013 KIF12 KIF16B KIF1A KIF20A KIF3B KIF5B KIFC1 KISS1 KL KLF13 KLF15 KLF18 KLF2 KLF4 KLF5 KLF9 KLHL21 KLHL36 KLK10 KLK2 KLK3 KLK4 KLK7 KLRG1 KMT2E KNDC1 KNSTRN KRT13 KRT15 KRT17 KRTAP3-3 KRTAP4-9 KRTAP5-1 KRTAP5-10 KRTAP5-2 KSR2 KTN1 LACTB2 LAGE3 LAIR2 LAMB1 LAMB3 LAMP1 LAMP3 LARP7 LCAT LCT LDAH LDB3 LDLRAD4 LECT2 LEFTY1 LETM1 LETM2 LFNG LGI1 LGI4 LGMN LIMK2 LIN7A LINGO3 LITAF LMAN1 LMAN1L LMBRD2 LMO3 LMO7 LMTK2 LMTK3 LNPK LONP1 LOXL3 LPAR3 LPCAT1 LPCAT3 LRCH4 LRCOL1 LRFN3 LRFN4 LRG1 LRIG1 LRP11 LRP3 LRRC17 LRRC55 LRRCC1 LRRIQ4 LRRN2 LRRN3 LRRTM3 LRRTM4 LSAMP LSM8 LSP1 LTB LTBR LUC7L2 LUM LUZP2 LY6E LY6K LYAR LYG2 LYVE1 MAB21L4 MACF1 MACROH2A1 MADCAM1 MAF MAFK MAMLD1 MAMSTR MAN1A1 MAN1C1 MANF MANSC4 MAP1A MAP3K1 MAP3K14 MAP4 MAP4K3 MAP9 MAPK13 MAPK8IP2 MAPK9 MAPKAPK3 MARCHF3 MARVELD1 MARVELD2 MARVELD3 MAT2A MATN2 MATN3 MBD2 MBNL1 MBTPS1 MCF2L MCF2L2 MCL1 MCRIP1 MCTP1 MCTP2 MDFI ME2 MEAF6 MED26 MEGF8 MEIS3 MESP2 MET METTL18 MEX3C MEX3D MFGE8 MFSD6L MGA MGAT1 MICA MICAL3 MIDEAS MIDN MIMS2 MINPP1 MIOS MIP MIPEP MISP MKI67 MKX MLLT1 MLLT10 MLLT6 MLXIP MLXIPL MLYCD MMAA MMP15 MMP20 MMP24OS MMP9 MN1 MNS1 MOB1B MOGS MON1B MORN1 MPEG1 MPND MPP2 MPRIP MPV17L MRAS MROH1 MROH2A MRPL17 MRPL28 MRPL36 MRPS17 MRPS26 MRPS27 MRPS33 MS4A10 MS4A18 MSL1 MSLN MSTO1 MSX2 MT-ATP6 MT-ND4 MT-ND6 MT2A MTA2 MTA3 MTDH MTRES1 MTRF1 MTRF1L MUC3A MUC5B MUC6 MX1 MXD1 MXRA5 MXRA8 MYBPC3 MYCBP2 MYCL MYEOV MYH11 MYH16 MYH3 MYL5 MYLIP MYLK MYO10 MYO16 MYO1D MYO3A MYOC MYOCD MYOCOS MYOM1 MYT1L MYZAP N4BP2L1 NAALADL2 NACA NACC2 NADK2 NAGLU NALF2 NANS NAP1L3 NAT14 NATD1 NAV1 NBPF15 NBR1 NCAM1 NCAPG2 NCEH1 NCR3LG1 NDST1 NDUFAF6 NDUFS5 NDUFV3 NECTIN4 NEDD4L NEDD9 NEFH NEFM NEK1 NEK6 NELFA NES NEXN NF1 NFAT5 NFIB NFIC NFIX NFKBIA NHSL3 NIBAN2 NINJ1 NINL NIPSNAP2 NKD1 NKD2 NKPD1 NKX2-3 NKX3-1 NKX6-1 NLGN2 NLGN3 NLGN4X NLRP2 NLRP3 NLRP8 NMRAL1 NMT2 NOD1 NOL4 NOL7 NOL8 NOSIP NOTCH3 NOVA1 NOXRED1 NPAS3 NPFFR1 NPFFR2 NPIPA5 NPIPB11 NPLOC4 NPR3 NPRL3 NPY1R NPY4R NPY5R NR2E3 NR2F2 NR4A1 NR4A2 NRBP2 NRCAM NRG1 NRTN NRXN2 NSUN6 NT5C3A NT5DC1 NTF4 NTM NTN4 NTN5 NTNG1 NUAK2 NUDT16L1 NUDT18 NUDT19 NUDT6 NUFIP2 NUP42 NUPR1 NVL NWD1 NXNL2 NXPH3 ODAPH OGDHL OGFOD3 OGG1 OLFM4 ONECUT2 OR2A12 OR2I1 OR51E1 OR51E2 OR7C1 ORC6 OSBPL5 OSR1 OTUD5 OTUD7B OTULINL OVOL1 OXER1 OXTR P2RX1 P2RY1 P2RY13 P3H2 PAAF1 PABIR1 PABIR3 PABPC1L2A PABPN1 PADI2 PAIP1 PAK3 PALM2AKAP2 PAOX PARD3 PARP10 PARP14 PARP8 PARVB PASK PAX8 PAX9 PAXIP1 PBOV1 PCDH1 PCDH7 PCDH8 PCDHB2 PCDHB4 PCDHB9 PCED1A PCED1B PCIF1 PCLO PCP4 PCSK6 PCYT1A PDCD1 PDCD6 PDE11A PDE12 PDE1A PDE1C PDE4D PDGFB PDLIM5 PDLIM7 PDXK PEF1 PEG10 PENK PERM1 PES1 PEX11A PEX26 PEX6 PFKFB3 PFKP PGAM2 PGGHG PGM5 PHB1 PHETA1 PHF10 PHF14 PHF3 PHLDA2 PHLDB1 PHOX2B PHYHIPL PI4K2B PIAS1 PICALM PIGQ PIGR PIGT PIGZ PIP5KL1 PITPNA PITPNC1 PITX2 PIWIL4 PJA2 PKD1L2 PKM PKMYT1 PKN3 PKP1 PKP2 PLA2G2A PLA2G2C PLA2G4F PLAAT4 PLAGL1 PLBD2 PLCB4 PLCD3 PLCD4 PLCE1 PLCH2 PLCL1 PLD4 PLEKHA6 PLEKHF1 PLEKHG4B PLEKHG5 PLEKHH3 PLEKHM3 PLP1 PLPBP PLPP6 PLXNA2 PLXNA4 PLXNB1 PLXNB2 PMEPA1 PMM2 PMS1 PMS2 PNKD PNMA8C PNPLA2 PNPT1 POFUT3 POGLUT3 POLD2 POLE4 POLN POLR3B POMGNT1 PON1 PON2 POPDC2 POU2AF3 POU2F1 POU2F3 POU4F1 PPA1 PPA2 PPDPF PPFIA1 PPIA PPM1B PPM1L PPP1R12A PPP1R12C PPP1R1B PPP1R1C PPP1R3C PPP1R3D PPP1R9A PPP2R3B PPP3CA PPP4R4 PRDM16 PRDM2 PRDM8 PREX1 PREX2 PRF1 PRIM2 PRIMPOL PRKAR1B PRKCH PRLHR PRLR PRMT9 PRND PRNP PROCA1 PRODH2 PROS1 PROSER2 PRPH PRPH2 PRR12 PRR14L PRR15 PRR5 PRR5L PRRT1B PRRX2 PRSS22 PRSS23 PRSS3 PRSS35 PRUNE2 PRXL2A PSD PSD3 PSD4 PSMA1 PSMC3IP PSMD12 PSMD3 PTCH1 PTEN PTGDS PTGER2 PTGER4 PTGES PTGFR PTGFRN PTGIR PTGR3 PTK2B PTMS PTP4A1 PTP4A2 PTPDC1 PTPN12 PTPN23 PTPN6 PTPRF PTPRM PTPRS PTPRT PTS PURA PUS10 PWWP2A PWWP2B PXDC1 PXDN PYGB PYGO2 PYM1 QKI QPRT QTGAL RAB3IP RAB40C RAB9B RABGAP1 RABL2B RAC2 RAD9A RAD9B RADIL RAI14 RALGAPA1 RALGAPA2 RALGPS2 RAMP1 RANBP3L RAP2A RASA1 RASD1 RASEF RASL10A RASSF10 RASSF7 RB1CC1 RBBP6 RBCK1 RBFOX2 RBFOX3 RBIS RBM41 RBM45 RBM4B RBM6 RBMS1 RBMS3 RCL1 RELN REPIN1 RERE RERGL REX1BD RFC2 RFLNB RFWD3 RFXAP RGL2 RGMA RGMB RGS1 RGS14 RGS17 RGS22 RHAG RHOB RHOQ RHOV RHPN1 RIMS2 RIN1 RLN1 RLN2 RNASE4 RNASET2 RND1 RNF130 RNF14 RNF145 RNF157 RNF170 RNF208 RNF212 RNF215 RNF39 RNF43 RNFT2 RNPEPL1 ROBO2 ROCK1 ROR2 RORB RPA1 RPH3AL RPL23 RPL36A RPL6 RPL9 RPP21 RPRM RPS6 RPUSD1 RRBP1 RSPH10B RSPH10B2 RTKN RTL6 RTL8B RTN1 RTN4 RUBCNL RUFY4 RUNDC1 RUNX1T1 RYR2 S100A16 S100A2 S1PR4 S1PR5 SAA4 SALL3 SALL4 SAP30L SARDH SAV1 SAXO5 SAXO6 SAYSD1 SBDS SBF2 SBK2 SBNO2 SC5D SCAF1 SCAF8 SCAND3 SCARA5 SCCPDH SCG2 SCLY SCN3B SCN4A SCN4B SCX SDK1 SEC11C SEC16A SEC22A SEL1L3 SELPLG SEMA4F SEMA5B SEMG1 SEMG2 SEPTIN11 SEPTIN5 SEPTIN9 SERPINA3 SERPINA9 SERPINB1 SERPINB11 SERPINF1 SERTAD1 SERTAD2 SERTAD3 SETBP1 SETD1A SETD1B SETD4 SFRP1 SFRP5 SGCE SGK2 SGK3 SH2D1A SH2D2A SH2D4A SH3BP4 SH3BP5 SH3GLB2 SH3RF1 SHANK3 SHB SHC2 SHISA2 SHISA5 SHISA8 SHISAL1 SHOX2 SHROOM1 SHROOM2 SIGIRR SIL1 SIPA1 SIPA1L3 SIRT1 SIX1 SKI SLA SLAIN2 SLC10A5 SLC12A3 SLC12A7 SLC12A8 SLC16A5 SLC17A4 SLC19A1 SLC19A2 SLC1A1 SLC1A4 SLC1A5 SLC22A10 SLC22A3 SLC25A13 SLC25A25 SLC25A28 SLC25A3 SLC25A37 SLC25A42 SLC25A48 SLC25A51 SLC26A3 SLC26A4 SLC27A6 SLC2A10 SLC2A3 SLC2A9 SLC30A4 SLC33A1 SLC33A2 SLC35A2 SLC37A2 SLC39A10 SLC39A4 SLC41A2 SLC44A3 SLC45A1 SLC45A3 SLC4A4 SLC52A3 SLC5A5 SLC5A9 SLC61A1 SLC67A2 SLC6A1 SLC6A11 SLC6A18 SLC6A6 SLC8A2 SLC8A3 SLC9B2 SLCO4A1 SLFN5 SLIT2 SLMAP SMAD4 SMAD7 SMAGP SMARCD3 SMC3 SMC4 SMC6 SMIM1 SMIM22 SMIM3 SMIM45 SMKR1 SMN1 SMOC2 SMOX SMPD3 SMPDL3A SMU1 SMYD5 SNAI1 SNCAIP SNED1 SNRNP200 SNRNP48 SNX21 SNX25 SNX27 SNX33 SNX9 SOCS1 SOCS3 SOCS7 SOD3 SOHLH2 SON SORBS1 SORBS2 SOST SOSTDC1 SOX13 SOX18 SOX2 SOX8 SOX9 SP3 SP5 SP6 SP8 SPAAR SPAG16 SPAG17 SPATA13 SPATA2 SPATA20 SPATA22 SPATA2L SPC24 SPC25 SPDYE10 SPDYE3 SPDYE5 SPHK2 SPIN1 SPMIP1 SPMIP3 SPMIP5 SPMIP8 SPN SPOCK1 SPOCK2 SPON2 SPPL2B SPRED2 SPRY1 SPSB1 SPTLC1 SPTSSB SRCAP SRCIN1 SREBF1 SRGAP2 SRP9 SRRM5 SRRT SRSF12 SRSF5 SSB SSBP3 SSBP4 SSH3 SSPN SSUH2 ST3GAL1 ST3GAL5 ST6GAL1 STAB2 STAC STARD10 STARD13 STARD8 STK11 STK17B STK25 STK32B STK36 STK38L STK39 STMN4 STON1 STPG1 STX18 STXBP2 SULT2B1 SULT4A1 SUMF2 SUN1 SUPT4H1 SV2A SV2B SYBU SYNGR2 SYNPO2 SYTL1 SZT2 TACC3 TACR1 TACR2 TACSTD2 TAF1D TAF4 TAFA3 TAGAP TAL1 TAPT1 TARBP1 TASOR TBC1D10B TBC1D10C TBC1D14 TBC1D2 TBC1D31 TBC1D8 TBL1Y TBX1 TBX21 TBX3 TBX4 TBXAS1 TCF4 TCP11L2 TDRD1 TDRD10 TDRP TECR TENM2 TENT5C TERF1 TEX15 TEX22 TEX264 TFEB TGFB1 TGFBRAP1 TGIF1 TGIF2 TGM1 THEM6 THEMIS2 THRAP3 THSD4 TICRR TIGD4 TIMM21 TIMM29 TIMP3 TK1 TLCD2 TLE1 TLE3 TLL2 TLNRD1 TLR2 TLR8 TLX2 TM2D2 TM4SF18 TM4SF19 TMC4 TMC5 TMC6 TMCC3 TMED9 TMEFF2 TMEM114 TMEM115 TMEM121 TMEM125 TMEM129 TMEM132A TMEM132E TMEM160 TMEM178A TMEM200B TMEM207 TMEM217 TMEM229B TMEM250 TMEM26 TMEM268 TMEM35B TMEM41B TMEM62 TMEM63C TMEM67 TMEM74B TMEM79 TMEM80 TMEM8B TMEM92 TMF1 TMIGD3 TMPRSS2 TMPRSS9 TNFAIP2 TNFAIP3 TNFRSF10C TNFRSF14 TNFRSF19 TNFRSF1A TNFRSF21 TNFSF15 TNK2 TNKS TNNT3 TNRC18 TNRC6C TNS4 TOGARAM1 TOLLIP TOM1 TOM1L2 TONSL TOR4A TPM2 TPO TPP2 TPSAB1 TPST2 TRA2A TRA2B TRADD TRAP1 TRAPPC12 TRAPPC3 TRAPPC5 TRAT1 TRIB2 TRIM26 TRIM29 TRIM36 TRIM4 TRIM41 TRIM47 TRIM56 TROAP TRPC4 TRPC6 TRPM8 TRPV5 TSC22D1 TSC22D3 TSKU TSLP TSPAN3 TST TTC21A TTC22 TTC32 TTC39A TTC39C TTC6 TTLL8 TTYH1 TTYH3 TUB TUBA4A TUBB2B TUBB4B TUSC1 TWIST1 TWIST2 TXLNB TXLNG TXNDC11 TXNDC12 TXNDC5 TXNL1 TXNRD2 TYMP TYW3 UBALD2 UBD UBE2QL1 UBE2R2 UBE3D UBR2 UCKL1 UFL1 UGT1A3 UGT2B4 UGT8 UHRF1 UNC93B1 UPF1 URI1 USF3 USH2A USP10 USP30 USP34 UTRN UVSSA VANGL1 VASN VAT1L VAV2 VDR VEGFA VEPH1 VGF VGLL3 VKORC1L1 VPS36 VPS50 VPS53 VPS9D1 VSIG10 VSTM2L VSTM5 VWA1 VWA5B1 WAPL WAS WDHD1 WDR26 WDR81 WDR86 WDR91 WEE1 WFDC13 WHRN WIPI1 WNK4 WNT10A WNT11 WNT4 WNT5A WNT5B WNT7B WRNIP1 WTIP WWOX XAF1 XRCC2 XYLB YTHDC1 YWHAH ZAP70 ZAR1 ZBED11 ZBED8 ZBP1 ZBTB20 ZBTB38 ZBTB45 ZBTB7A ZBTB7B ZC3H12B ZC3H12D ZCCHC2 ZDHHC14 ZFAND3 ZFAT ZFHX4 ZFP30 ZFP36 ZFP36L1 ZFP36L2 ZFP62 ZFYVE28 ZG16B ZMIZ2 ZNF101 ZNF106 ZNF117 ZNF180 ZNF23 ZNF251 ZNF275 ZNF277 ZNF280B ZNF30 ZNF320 ZNF333 ZNF358 ZNF382 ZNF385B ZNF385C ZNF44 ZNF444 ZNF470 ZNF483 ZNF491 ZNF493 ZNF514 ZNF517 ZNF540 ZNF557 ZNF561 ZNF562 ZNF579 ZNF587 ZNF596 ZNF608 ZNF610 ZNF614 ZNF623 ZNF652 ZNF655 ZNF664 ZNF667 ZNF671 ZNF678 ZNF692 ZNF703 ZNF721 ZNF737 ZNF750 ZNF764 ZNF790 ZNF80 ZNF808 ZNF827 ZNF846 ZNF883 ZNF92 ZNHIT1 ZNRF2 ZP3 ZSCAN1 ZSCAN18 ZSCAN20 ZSCAN31 ZXDA ZXDC

Column: 18_2024_5418_MOESM1_ESM.xlsx-Table_S4-Unnamed_3
Genes (1463): A1BG A4GALT AAK1 ABCC1 ABCC3 ABCC4 ABCG1 ABHD11 ABI3 ABTB3 ACAD8 ACAT2 ACE2 ACHE ACOXL ACP5 ACSM1 ACTR3B ACVR2B ADAM2 ADAMTS4 ADAMTS5 ADARB2 ADCY1 ADCY5 ADGRA2 ADGRA3 ADGRB1 ADGRB3 ADGRD1 ADGRD2 ADGRE2 ADGRF1 ADGRL2 ADH1A ADORA2B ADRA1A ADRA1D ADRB1 ADRB2 ADSS1 AFF3 AGAP1 AGAP3 AGMO AGTR1 AHRR AIF1L AIFM2 AKAP12 AKR1E2 ALCAM ALDH16A1 ALDH1L2 ALDH3B2 ALOX15B ALOX5 ALS2CL AMDHD2 AMMECR1L AMZ1 ANGPT1 ANGPTL1 ANGPTL2 ANGPTL4 ANK2 ANK3 ANKRD1 ANKRD37 ANKS1A ANKS1B ANO5 ANO7 ANO9 ANOS1 ANPEP ANTXR2 ANTXRL AOC3 AP2A2 AP3S2 APBA1 APLF APOF APOL4 APOLD1 ARG2 ARHGAP11B ARHGAP18 ARHGAP20 ARHGAP21 ARHGAP27 ARHGAP6 ARID5A ARK2C ARL14 ARL14EP ARL8A ARMH4 ARRDC2 ARX ASRGL1 ASS1 ASXL3 ATCAY ATF7IP2 ATG12 ATG7 ATP10A ATP2A3 ATP6V0D1 ATP8B1 ATP8B4 AVL9 B3GALT5 B3GAT1 B3GNT3 B3GNT6 B4GALT6 BACE2 BANP BARX2 BATF BBX BCAT1 BCHE BCL2A1 BCL2L11 BCL2L14 BCL3 BCL9 BEND5 BFAR BGLAP BHLHE41 BICC1 BICDL2 BLTP3B BMP3 BMP5 BMP6 BMP7 BMPR1A BMPR1B BNC1 BOC BOD1L1 BPIFB6 BRD9 BTBD9 BTNL2 C13orf46 C16orf54 C19orf33 C19orf73 C1GALT1C1L C1QB C1QTNF3 C1QTNF9B C1R C20orf204 C22orf31 C2CD4B C3 C3orf18 C3orf70 C6orf118 C6orf52 CABP1 CACNG4 CALCA CALU CAPG CAPN13 CAPN2 CAPZA2 CARD6 CBLN2 CCBE1 CCDC136 CCDC141 CCDC148 CCDC158 CCDC194 CCDC8 CCDC80 CCDC88B CCDC89 CCK CCNO CCRL2 CCZ1 CCZ1B CD14 CD247 CD248 CD300A CD300LG CD74 CD81 CD82 CDC40 CDC42EP1 CDC42EP3 CDC42EP5 CDC73 CDH10 CDKN2B CDKN2C CDX2 CEACAM1 CEACAM5 CEACAM6 CEACAM7 CEBPD CENPF CENPM CEP164 CFAP46 CFD CFTR CGREF1 CH25H CHAMP1 CHGA CHRNA2 CHSY1 CIC CIITA CIMAP1B CIMIP2C CLASRP CLDN12 CLDN18 CLDN3 CLDN4 CLDN8 CLEC10A CLEC4G CLEC5A CLIC6 CLIP2 CLK3 CLN3 CMTM3 CNBD1 CNGA1 CNKSR2 CNRIP1 CNTN1 CNTNAP2 COG3 COL12A1 COL13A1 COL15A1 COL22A1 COL25A1 COL28A1 COL4A3 COL6A3 COLEC12 COLGALT2 COQ6 COX6B2 CPA5 CPAMD8 CPAP CPLX1 CPM CPNE4 CPXM1 CPZ CRACR2A CRACR2B CRADD CREB3L1 CREG2 CRIP2 CRISPLD1 CRISPLD2 CRP CSDC2 CSK CSNK1G2 CTBP1 CTNND2 CTRC CTTNBP2 CTTNBP2NL CUX1 CUX2 CXCR2 CYBA CYP1B1 CYP24A1 CYP39A1 CYP46A1 CYP4A11 CYP4B1 CYP4F11 CYP4F2 CYP4F3 CYP4F8 CYSLTR2 CYTH2 CYTH4 DAG1 DAPK2 DCAF12L2 DCAF7 DCLK1 DCLRE1A DCN DCSTAMP DCT DENND2A DEPP1 DGKG DHRS2 DIP2A DISP3 DIXDC1 DLK2 DLX1 DMBT1 DMRT2 DNAH7 DNAH8 DNAH9 DNAJC22 DNASE2B DNMBP DOK2 DOK7 DPP6 DPYSL4 DRC12 DRD1 DRD5 DST DTX1 DUS3L DUSP22 DUSP4 DUSP5 DXO DYNC1I1 EDN2 EDN3 EDNRA EFCAB6 EFHC1 EFNA1 EGLN3 EHD3 EID3 EIF3F ELF3 ELF5 EMILIN1 EML1 ENKUR ENTPD5 EPDR1 EPHA2 EPHA3 EPHA4 EPHA5 EPHA6 EPHB1 EPHB3 EPHX2 EPM2A EPPK1 EPS8L2 ERCC4 ERG ERO1B ERVH48-1 ESPN ESRRA ETS2 ETV6 EVA1C EXD2 EXT1 EXTL3 EYA4 F10 FAAH2 FABP5 FAM110C FAM111B FAM124A FAM169A FAM181B FAM20A FAM20C FAM221A FAM227B FAM237B FAM240C FAM3B FAM3D FAM43A FAM91A1 FARP2 FARSB FASLG FAT2 FAT3 FAT4 FBLN2 FBN2 FBP1 FBXL13 FBXL14 FBXL18 FBXL7 FBXO27 FBXO32 FBXW10B FCAMR FCGBP FCGR1A FCRL5 FEM1C FERMT2 FERRY3 FEV FEZ1 FGD3 FGD5 FGF2 FGF7 FGFBP1 FGFBP2 FGFRL1 FHOD3 FKBP5 FLNC FLRT2 FLRT3 FMO2 FMOD FNDC5 FOXD2 FOXE1 FOXF1 FOXI1 FOXK2 FOXQ1 FOXS1 FPR1 FREM1 FRG2 FRMD4A FSCN2 FTCD FTSJ1 FUT2 FUT3 FUT6 FYB2 FZD1 FZD2 FZD7 FZD9 GABRB3 GADD45A GALNT3 GALNT9 GALNTL6 GALR1 GATA3 GATA5 GC GCNT2 GCNT3 GCSAM GDF10 GDF2 GDF7 GIMAP8 GIPR GJA9 GJB2 GJB4 GJC1 GLRX2 GLTP GLUL GMNC GNA11 GNA14 GNAO1 GNG13 GNG4 GOLGA6L7 GOLIM4 GP2 GPAM GPC4 GPHN GPR143 GPR15 GPR15LG GPR161 GPR25 GPR27 GPR84 GPRASP3 GPRC5A GPX2 GPX5 GRAMD1A GRAMD2A GRAMD4 GRB14 GREB1 GRHL2 GRIA3 GRIP2 GRK5 GRK7 GRM2 GSC GSE1 GSKIP GTPBP1 H1-2 H2AC25 H3C10 H3C12 HADH HCAR2 HCAR3 HDAC4 HDAC7 HECW1 HECW2 HEG1 HEY2 HIBCH HIPK2 HIPK4 HJURP HLA-F HLF HMCN2 HMGCS2 HMOX1 HMX2 HNRNPF HOOK2 HOXA5 HOXB7 HOXC4 HOXC6 HOXD10 HOXD11 HOXD9 HPCAL1 HPDL HPGD HPN HPR HRH1 HS3ST2 HS3ST3B1 HS3ST4 HS6ST1 HS6ST3 HSD17B2 HSD3B1 HSH2D HSPA2 HSPA8 HSPB3 HSPB8 HTRA3 HYDIN HYPK IBA57 ICA1 ID1 ID2 IER5L IFIT1 IFITM10 IFT70A IGF1 IGFBP2 IGFBP3 IGFBP6 IKZF1 IL17REL IL1R2 IL1RN IL20RB IL31RA IL40 IL4R IL7 IL7R INHBE INKA2 INO80 INSL3 INSR IPO9 IRS1 IRX3 ISLR ISX ITGA8 ITGAM ITGAX ITGB2 ITGB4 ITIH4 ITIH6 ITPR1 JAKMIP1 JAM3 JAML JCAD JPH2 JPH4 JRK JUN JUNB KANK2 KANK4 KAZALD1 KBTBD2 KCNA2 KCNA5 KCNAB1 KCNB1 KCNC2 KCNH1 KCNJ11 KCNJ15 KCNJ2 KCNJ3 KCNJ8 KCNK1 KCNK9 KCNMA1 KCNMB2 KCNN2 KCNN4 KCNQ1 KCNS1 KCNS3 KIAA0232 KIAA1614 KIF22 KIRREL1 KL KLF10 KLF7 KLHDC7B KLHL15 KLHL20 KLHL23 KLHL29 KLHL33 KMT2D KNDC1 KREMEN1 KREMEN2 KRT13 KRT14 KRT9 KRTAP13-2 KRTAP5-1 KRTAP5-2 KSR2 LAMA1 LCN2 LDB2 LDB3 LECT2 LIFR LILRB2 LILRB3 LINGO1 LIX1 LMBRD2 LMO3 LMOD1 LMTK1 LOXL4 LPAR2 LPAR3 LPIN3 LPL LRATD1 LRG1 LRP12 LRRC17 LRRC28 LRRC3B LRRC4C LRRC69 LRRC9 LRRFIP1 LRRN3 LTB LTBR LTF LUM LURAP1L LUZP2 LY6E LY6L LY75 LY9 LYVE1 LZTR1 MAB21L1 MAB21L3 MACF1 MACROD1 MACROH2A1 MAD1L1 MAGI3 MALT1 MAMLD1 MAMSTR MAN1A1 MAOA MAP1A MAP1B MAP2 MAP3K1 MAP3K10 MAP3K6 MAP4K3 MAPT MASP1 MATN1 MATN4 MBOAT7 MCC MCF2L MDFIC MECOM MED17 MED8 MEIS1 MEIS2 MESP1 MET METTL26 MFSD6L MGAT1 MGAT4A MICALL2 MID2 MIDN MIPEP MISP3 MIXL1 MKI67 MKX MLXIPL MLYCD MMP19 MMP20 MMP24 MOCOS MOGAT2 MORC3 MOXD1 MPIG6B MRGPRF MROH5 MRPS10 MS4A10 MS4A18 MSANTD4 MST1R MTERF1 MTHFD2L MTMR1 MTRES1 MUC20 MUC3A MUC4 MVP MYBPC3 MYH11 MYH6 MYLK MYNN MYO10 MYO1F MYO7A MYOCD MYORG MYOZ3 MYRIP NAA20 NAALAD2 NABP1 NACAD NAGS NAV1 NBEA NCALD NCBP1 NCF4 NCOA7 NCOR2 NDNF NECTIN3 NEDD4L NEK6 NES NEU1 NEXN NHLH2 NIBAN1 NID2 NIPAL4 NKAPL NKX3-1 NLGN3 NNMT NOTCH4 NPHP4 NPR2 NPR3 NPTN NPY NPY4R NPY4R2 NR2F1 NRK NRP2 NSD1 NTM NTMT1 NTN4 NUAK2 NUDT10 NUS1 NXPE1 NXPE3 NYAP1 OBSCN OCLN ODAD2 OLFM4 OLFML1 OMD OPA3 OPTC OR10AD1 OR2A12 OR2H2 OR2I1 OR2W3 OR51E1 OR51E2 OR52I1 OR52R1 ORC5 OSBPL5 OSBPL9 OSCAR P2RX1 P2RX5 P2RY6 P3H2 PABPC4L PADI3 PAK3 PALM2AKAP2 PALM3 PAMR1 PAOX PAPLN PARVA PASK PAX3 PBDC1 PBOV1 PCDH10 PCDH18 PCDH20 PCDH8 PCDH9 PCDHA2 PCDHGA7 PCLO PCSK1 PCSK6 PDCD1 PDE10A PDE11A PDE4C PDE4D PDGFRA PDK1 PDZK1 PDZRN4 PEBP4 PER2 PEX10 PGF PGGHG PGM5 PHACTR2 PHF14 PHF21A PHF21B PHKA1 PHPT1 PHYHIP PHYHIPL PHYKPL PIAS1 PIAS2 PIK3R5 PIM3 PIP5KL1 PITX2 PIWIL4 PKMYT1 PKNOX2 PKP3 PLA2G2A PLA2G2C PLA2G5 PLA2G6 PLAAT4 PLAT PLCB1 PLCB2 PLCB4 PLCE1 PLCL1 PLEKHA4 PLEKHG4B PLEKHH1 PLEKHN1 PLEKHO2 PLLP PLP1 PLPP2 PLS3 PMEPA1 PNMA1 PNMA3 PNMA8A PNMT PODN POLK POPDC2 POPDC3 POTEB3 POU2AF1 PPIAL4H PPM1B PPM1K PPM1L PPP1R12B PPP1R15B PPP1R1C PPP2R1B PPP4R3A PPP5C PRELP PREX1 PRKCE PRKD1 PRKG2 PRLH PRND PRNP PROSER2 PROX2 PRPH2 PRPSAP1 PRR22 PRRC2C PRSS22 PRSS23 PRSS35 PSCA PSD3 PTCHD4 PTDSS2 PTGDR PTGER2 PTGER4 PTGIR PTGIS PTP4A1 PTPN12 PTPN13 PTPN6 PTPRG PTPRJ PTPRM PTPRN2 PUM2 PWWP2B PWWP3B PXDN PXT1 PYCR1 PYY QKI RAB11B RAB11FIP2 RAB17 RAB26 RAB30 RAB36 RAB40A RAB9B RAC2 RAI2 RALGAPA2 RAMP3 RANBP17 RAP1A RASA3 RASAL1 RASD1 RASEF RASL10A RASSF10 RASSF4 RASSF7 RBBP4 RBPJ RDH12 RDH13 REEP4 RELN REPIN1 REPS2 RFT1 RFX2 RGPD2 RGS12 RGS2 RGS22 RHBDF2 RHCG RHOD RHOV RHPN1 RHPN2 RIMS2 RIN2 RLN1 RNASE3 RNF112 RNF14 RNF145 RNF148 RNF157 RNF17 RNF212 RNF213 RNF43 RNLS RNPEP ROPN1 RORC RPH3AL RPL19 RPS6KA2 RRBP1 RSPO3 RTL6 RTN1 RUFY4 RUNX1T1 RUNX2 RXFP3 S100A8 S100B S100P S1PR3 S1PR4 SAA4 SACS SALL3 SALL4 SAMD4A SAMHD1 SAP30L SBNO2 SCAND3 SCG2 SCHIP1 SCN1A SCN4A SCN8A SCN9A SCNM1 SCNN1A SCNN1B SCT SCTR SCUBE2 SDC1 SEC23A SEL1L SEMA4B SEPTIN11 SEPTIN9 SERINC2 SERINC4 SERP2 SERPINA3 SERPINB1 SERPINB11 SERPINB3 SERPINE1 SERPINE3 SEZ6L SFN SGIP1 SH3BP2 SH3GLB2 SH3PXD2A SH3TC1 SH3TC2 SHANK2 SHE SHISA6 SHISAL1 SHROOM1 SIGIRR SIGLEC1 SIGLEC12 SIM2 SIX6 SKAP1 SKI SLA SLC11A2 SLC12A7 SLC15A4 SLC16A3 SLC16A6 SLC16A9 SLC17A9 SLC1A1 SLC1A7 SLC22A5 SLC24A3 SLC26A11 SLC26A2 SLC26A4 SLC26A5 SLC26A9 SLC2A10 SLC30A2 SLC30A4 SLC36A1 SLC37A1 SLC39A10 SLC45A1 SLC45A2 SLC45A3 SLC47A2 SLC50A1 SLC5A5 SLC6A18 SLC6A7 SLC71A2 SLC7A9 SLC8A1 SLC9A9 SLCO1C1 SLCO4A1 SLITRK4 SLN SMAD7 SMAGP SMAP1 SMCHD1 SMG8 SMIM1 SMIM10L2B SMIM22 SMIM23 SMIM32 SMOC1 SMPD3 SMTN SMYD2 SNAI2 SNCA SNCAIP SNX22 SNX24 SNX27 SNX32 SOBP SOCS3 SOHLH2 SORBS1 SORBS2 SOWAHA SOWAHB SOX10 SOX14 SOX9 SP140 SP140L SPAG16 SPARCL1 SPATA20 SPATA22 SPECC1 SPHK1 SPIRE1 SPON2 SPP1 SPRED2 SPRN SPTLC3 SQLE SRPX2 SRXN1 SSPN SSTR2 SSUH2 ST8SIA5 ST8SIA6 STAC STAG3 STARD8 STARD9 STAT3 STC2 STING1 STK10 STK17A STK26 STK33 STK39 STON2 STOX2 STPG3 STUM SULF1 SUMF1 SUN1 SUPT20HL1 SYCE1L SYK SYNE3 SYNM SYNPO SYNPO2 SYT1 SYT11 SYT6 TAAR5 TAAR8 TACC3 TACSTD2 TAFA1 TAOK3 TBATA TBC1D10C TBC1D2 TBC1D30 TBC1D7 TBC1D8 TBL1Y TBX18 TBX21 TBX4 TBX5 TBXAS1 TCEA2 TCF21 TCF7L1 TCIM TCTN1 TENM4 TENT5A TENT5B TESPA1 TEX19 TEX2 TFEC TG TGFB1I1 TGFB3 TGFBI TGM1 TGM5 THBS1 THBS2 THEMIS2 THSD4 THSD7B TIMM21 TIMP3 TIPARP TK1 TLR1 TLR10 TLR8 TM2D2 TM4SF18 TM4SF19 TMC1 TMC5 TMC6 TMCO4 TMED7 TMEFF2 TMEM117 TMEM119 TMEM132D TMEM158 TMEM178A TMEM184A TMEM200B TMEM217 TMEM235 TMEM243 TMEM255B TMEM74B TMEM92 TMLHE TMPRSS2 TNFAIP2 TNFAIP8 TNFRSF18 TNFRSF19 TNFRSF21 TNFRSF6B TNFSF14 TNFSF4 TNIK TNNT3 TNS3 TNS4 TOMM6 TONSL TOP6BL TOR3A TP53AIP1 TPBG TPCN1 TPH1 TPM1 TPO TPSB2 TPST1 TRAM1L1 TRAPPC10 TRIM47 TRIM61 TRMT11 TRPC4 TRPM2 TRPM8 TRPV5 TSC22D3 TSFM TSKU TTC6 TTLL5 TTLL8 TUBGCP2 TULP1 TWIST2 TYMP UBD UBE2R2 UBE2S UBE2T UBR3 UCP3 UMODL1 UNC13D UNC5C UQCC2 USH2A USP4 USP51 UVSSA VASH2 VAV2 VCAN VDR VGLL3 VHL VIPR2 VIT VPS37B VPS41 VPS50 VRK2 VTI1B WDR97 WHR1 WNK1 WNK2 WNT2B WNT5B WNT7A WNT7B WSCD2 WWOX XAB2 XKR8 XRCC2 XYLB YEATS2 YPEL4 ZBED2 ZBTB16 ZBTB20 ZBTB46 ZC3H12B ZEB2 ZFAND2A ZFP92 ZG16B ZHX2 ZMIZ2 ZNF106 ZNF182 ZNF248 ZNF250 ZNF358 ZNF367 ZNF385D ZNF423 ZNF442 ZNF473 ZNF521 ZNF543 ZNF554 ZNF599 ZNF648 ZNF728 ZNF730 ZNF746 ZNF777 ZNF804A ZNF831 ZNF853 ZNRF3 ZSWIM5
